Paper: PMC3719971
Source: Rummagene, which extracts columns of genes from supplementary tables. Genes are given as human symbols even where the study used another organism, and not in the table's order.

Column: v1.xml-Table_2-Unnamed_3
Genes (5): EPHA7 CDC123 NELL1 KCNN3 CELSR2

Column: v1.xml-Table_2-Unnamed_11
Genes (6): SHE MAP3K7 HTATIP2 ATXN7L2 ITIH2 NUDT5
